Paper: PMC5592224
Gene lists read by software from the paper's tables and supplementary files (Rummagene). Names were converted to human gene symbols, whatever the organism studied; row order is not kept.

Column: fphar-08-00608.nxml--Protein_modified
Caption: Table **1**  Examples of sulfhydrated proteins listed in alphabetical orderARATP5A1Caspase 3eNOSGAPDHGATA3IRF-1Keap1Kir6.1 subunit of KATPLDHAMEK1p65 subunit of NF-κBp66ShcParkinPCPTENPTP1BPP1cPPARγRAGERunx2Sp1SUR1 subunit of KATPSUR2B subunit of KATPTRPV6
Genes (13): PPP1CB PTEN MAP2K1 PTPN1 LDHA AR IRF1 GATA3 TRPV6 NOS3 ATP5F1A GAPDH PC
